Paper: PMC12206628 (part 1 of 2)
Gene lists read by software from the paper's tables and supplementary files (Rummagene). Names were converted to human gene symbols, whatever the organism studied; row order is not kept.

Column: Table1.xlsx-Table_S4-gene_name; Table1.xlsx-Table_S4-gene_id; Table1.xlsx-Table_S4-gene_name_1; Table1.xlsx-Table_S4-gene_id_1
Genes (25): CXCR6 GPR183 EPHB1 AIF1 EPS8 A2M CCR5 IL23A CCR6 CXCR3 SLAMF1 DAPK2 GPR15 TRPM4 CXCL10 CCR7 DPP4 ADD2 GAS6 WNT3 ROBO1 CCR1 ROR2 FPR2 CCRL2

Column: Table1.xlsx-Table_S4-gene_name_2; Table1.xlsx-Table_S4-gene_id_2
Genes (25): SLAMF1 GPR183 GPR15 EPS8L1 EPHB1 CCRL2 FPR2 CCR7 CCR1 TRPM4 ADD2 WNT3 CCR6 CXCR3 DAPK2 AIF1 DPP4 ROR2 IL23A ROBO1 CXCL10 GAS6 CXCR6 CCR5 A2M

Column: Table1.xlsx-Table_S6-gene_name
Genes (18): PPP3R1 PIK3R1 PAK1 PTPN6 VAV3 IFNAR1 PLCG1 PPP3CC MAP2K1 TNFRSF10A VAV1 FYN IFNAR2 TNFSF10 GZMB KIR2DL1 KIR2DL4 PRF1

Column: Table1.xlsx-Table_S7-ATB_HC
Genes (125): RAB14 ISG15 INTS3 VAT1 AGFG1 PDS5A TOR1B PITRM1 CTSW METAP1 ATP5F1D CYBB TBC1D17 RNF167 COX5B CSK LCK LIMA1 NCF4 NDUFB3 MAT2B GALC PYGB DHRS7 ARHGDIA ADK ANAPC7 UBE2L3 PRKAG1 EMC1 PRKAA1 FAM3C HSP90AB1 SEPSECS HMOX2 TMEM50A SERPING1 ACTB SEC31A HINT1 IGLL5 TOM1 CLU NUTF2 IDI1 RPS6KA1 TMX3 ARL6IP5 GTF2E1 TXN GRB2 XPO4 PLCG2 MTCH2 GOT1 CRYZL1 TAF4 CD2 SRPK2 KYNU FTL RAB1B INTS9 NSUN2 CTTN PXN MECP2 RABGGTB PPME1 WASF2 RPS28 RPA2 DEFA3 MYDGF SRSF2 DSTN GZMB IDH3B DOK2 KLRF1 LRRC47 PDXDC1 TBC1D10C AAAS LPCAT2 DNM2 ARL1 PITPNC1 CTDP1 TES TMED3 WDR20 PDHA1 SLC16A3 HSPE1 ZMPSTE24 CD81 SERPINB6 HNRNPH1 RRM2B CD3D MAPK1 NEK7 PDCD6IP CRYZ UCHL3 PPBP SPARC RPS21 MRPL53 ALG1 RAB6C LYPLA2 MYL6B HARS1 SSRP1 IST1 RRAGC SRP68 FTH1 CNST TXNDC5 WASHC5 CAMK2G TPM4

Column: Table1.xlsx-Table_S7-ATB_LTBI
Genes (96): FKBP15 RALA STK4 PGM1 CMIP NSDHL HDAC2 ACSL1 PARP14 CA13 LRRC47 PHF5A BIN2 HARS1 DYNLL1 UCHL5 UBE2L3 MOB2 PLS1 STAM HSD17B12 NPC1 RBBP7 ANPEP FSCN1 PRKCH HMGN4 ALDOC PLEKHF1 PLEKHF2 PACS1 ACAD8 GATAD2A CREG1 CS CLP1 EIF2D DENR CES1 ACOT8 SQSTM1 SORL1 FCN1 AHCYL2 DYNLL2 HMGN2 DTD1 PPP3CA TOR2A UFC1 RFC5 TBC1D17 LPCAT2 LIPA SH3KBP1 CST7 NRF1 MAPRE2 TMEM167A MTX2 VMA22 ARHGAP1 CAST DSTN BSG DYNLRB1 GOLPH3L AK3 CRIP1 OAS2 DPP8 HMGB1 PYGB METTL3 LDHA MGAM SRP14 ARL2BP STX4 PCYOX1 ATP9A RAB1B TGOLN2 GBP1 NANS RAB11B GNG2 SP1 FCGR3A ITGB1 GSK3B PLCG1 ATG9A TOR1B RFFL DDX24

Column: Table1.xlsx-Table_S7-LTBI_HC
Genes (173): RPS12 GABPB1 NRGN CA13 LAMP1 TRIM56 ACAA2 ST13 FKBP15 EFHD2 LPXN EEF1B2 SPARC TAF4 IGLL5 SQSTM1 TXNDC5 POLR2C GALC PDCL3 NACA RPL21 BLOC1S4 MAVS NUP54 PPBP HMGB1 RPS27 ARRB1 RPS27L DMTN ITGB3 SUPV3L1 TBC1D13 NDUFV2 SUB1 NDUFA8 SRP14 MTCH2 TAF5 ATP5F1D GLO1 EEF1G PDHA1 PGRMC1 SOD1 CCL5 PDS5A ARHGDIA C1R TARDBP SERPINB8 YWHAZ ABHD14B CST7 GMPPA PIP4P1 RPS10 RPL31 RALA PPP4C SSRP1 COPS7B RING1 TXNIP CHMP4B SNRPD1 IDI1 SF3B2 PPIB NAPA KHSRP SMARCA5 TGFBR3 PF4V1 GMFG ZNF326 HAVCR2 WASHC5 DIDO1 MVD GALK1 THOC6 TPM3 THBS1 STAM RRM2B MOB3C RPLP2 GFM1 LSM5 SKP1 BAD TGOLN2 C3orf38 SYTL3 ATG13 MICU1 SEC23B TMSB10 ECHDC2 MYL9 CTTN RPL17 LSM12 KCMF1 NSDHL EIF5 NUP133 METTL3 NOL9 PPARD CELF1 PUS10 RPS3 RASA2 SIRT2 MTA2 COX5B HMGB2 YBX1 CAVIN2 LCP2 RAB1A SYTL4 PACS1 ANAPC7 ITGB5 CAMK2G FARSA CD59 DYNLL1 ALG1 RPL38 C2CD2L PHF5A AIMP1 SH3BGRL PGM1 GTF2B RPS21 MYDGF ASAH1 SNRPA HMGN1 PSMD3 LSM7 SUCLG1 FAM169A RPS28 HDAC2 CTDP1 RPUSD2 GUSB DPP8 NPM1 EIF3K RPS27A IVD SORL1 MRE11 P4HB RPL36 RNF13 PAFAH2 PF4 SIRT5 DIS3 ARHGDIB CBR4 FTH1 GATAD2A RPS20

Column: Table2.xlsx-ATB_HC-gene_id
Genes (1066): REM2 MXD1 EFNA5 SCN1B LTK RORC LAMA5 NECTIN1 SH3TC2 TOP2A PIM3 SLC4A1 LGMN BATF2 STARD8 HSPH1 GCHFR VSIG1 SIPA1L2 CABP4 MMRN1 SERPINB2 NEXN CDKN3 LPCAT2 WNT3 MYL4 ABCA1 MYLK STON2 SAMD14 H1-1 DNM1 CLDN5 CCDC89 OCA2 TMEM163 ADD2 RHOBTB1 AIF1 CTLA4 CXCR4 MAP3K7CL NHLRC4 PKIA DSC2 SNED1 PPAN-P2RY11 CD248 KRT18 CEACAM1 PROS1 GAS2L1 USP28 NAT14 CLEC7A TSPAN13 DNPH1 H3C10 EGF AUNIP SCN9A WDR86 HES4 TMEM238 KLF6 CPNE5 PINLYP PNMT SPRY1 NAP1L5 MCC SDK2 H1-2 BACE2 ACE IRF4 ZFP36L2 ABCC3 LOC102724334 FAM124B FAM167A ISG15 FNBP1L TEN1 TYMP PF4 IGFBP4 TAMALIN CMTM5 TNFRSF13C JUN RGL1 PFKFB3 RUFY4 PXDC1 FHL1 PCDHGB5 H2BC14 ENKUR C9orf72 DMC1 H2AC14 SNTA1 H4C14 AKAP5 BAMBI SLC9A7 RMI2 H2AC13 CCNE1 PTK2 LHFPL6 CTDSPL ENPP7 NECTIN2 CLEC1B POP1 H2AC17 MRPS6 MPV17L CYBRD1 ARHGAP6 ZNF177 ARHGEF28 CNKSR1 MPP2 TDRP PLK2 H2AC4 AARD CACNA2D3 FBXL16 PDGFA TAS2R30 NBEA GADD45G ZNF704 ELL2 CTTN CDCA5 TNFRSF13B BCL2A1 B3GALT2 NT5DC2 NINL IL23R ITGA2 PIK3R1 SOCS3 SMOX OR2W3 KIF18B BFSP1 UTY GFPT2 CHRM4 KIF2C PLD6 ARG2 LGALS2 E2F7 PDK4 MYO6 CD40LG CD79A EMP1 RELL1 ANO9 RIMS3 P2RX5 HID1 GPR153 BEX2 UBE2C DUSP3 RASD1 ZNF331 CACNA1I TMEM158 BNC2 IL17RE LTB NR3C2 APOL4 SPOCD1 BLK SHROOM4 STK38 SYNGR3 IRS2 SPC24 TAF4B F13A1 MGAT3 MINDY4 RIPOR3 ARMCX1 FKBP4 TTK BEND5 ANKRD9 IL2RA MS4A4A IL4I1 DLGAP5 SNCA NAMPT LAMP3 ICAM5 COL6A1 CAVIN2 MYOF MAFB TYRO3 ACRBP ANLN TGM2 SPRED3 SETSIP PTGS1 SH3BGRL2 UQCRHL TNS1 FOSL1 P2RY12 SPI1 GRB10 KCNJ15 ERMN SLCO4A1 EPB41L4A CIMAP1B GHSR PAX5 PRKAR2B PALLD H3C12 SLPI SAMD12 PCDHGA12 PLOD2 AEN TGFBR3L ZBTB46 CEBPB RTP5 SCAMP5 BMAL2 GPR35 FSTL1 AK4 TREML1 FPR1 H4C9 PDE4D AVPR1A H4C6 MTSS2 HEY2 CKAP2L CENPM ASAP2 HAPLN3 NRARP LTBP1 EDA F2RL3 MAST1 OLFML2B DEFA3 PTPRS GOLGA8O SAMSN1 C2 GNG7 MZB1 TMEM40 ROR2 PLK1 RASGRF2 H3C13 TNFSF9 HBD TNFSF8 ALCAM FPR2 SH3RF2 DENND5B SPDL1 NELL2 KCNK5 SMIM10L2A HPGD IFI44L PKHD1L1 AKAP19 CDCA2 GP6 BMP6 PARD3 PYCR1 DBF4 GNAL TRIP13 SIGLEC11 IRF6 PMEPA1 H3C6 SIRPG HMGB3 SIGLEC6 GPER1 GCOM1 PLA2G4C C1QA PLXNB3 FAM81A TPX2 AQP1 ESPN CMKLR1 BUB1 CXCL2 KIF14 TMEM121 TCEA3 MMP25 MSRB3 SLC22A23 FOXD1 CAVIN1 RAB39A GBP1 PF4V1 DGKH JAM3 CEP295NL DAPK2 SPX MB21D2 LY6G6F PDE5A CLCN4 H2BC13 SKA3 APOBEC3B MTCL1 DIPK1B STON1 ALKAL2 GNB4 SLC25A37 SECTM1 RTKN2 VEPH1 PHOSPHO1 GPR68 BIRC5 TUBA8 PCDHGB6 C1QB LEPROTL1 SLC45A3 CUZD1 WHRN GUCY1B1 FAM241B H4C13 EPHB3 CLEC12B IL27 PEAR1 CA2 RNF144B PRSS35 BCAT1 H2BC10 AFF2 HOXC5 TRPM4 TIGIT MARCHF1 FABP5 TSPAN9 MKKS FLT4 CNIH3 NCK2 FRMD3 CHRFAM7A PHLDA3 PARS2 KCNA2 SEPTIN5 INF2 PTP4A3 TMEM119 ZDBF2 PER1 MLF1 KLHL4 SHCBP1 LARGE1 PBX1 AQP10 SYTL4 MARCO ACSL6 BEND4 CARMIL1 FAM110C ALOX12 FCRL6 ZNF185 LRRN1 CLEC4C NCS1 TNFRSF17 GPR146 ACVR1C PTGFRN DNM3 ALPL CSF2RB NEURL2 GAS6 IL5RA ZNF473 MAP1B SLC7A5 CCRL2 CMTM8 PKIB PLS3 XIRP2 DHRS9 MTURN H2AC12 TRIM10 MPPED2 PDZD2 WARS1 SLCO4C1 ZMYND10 IL7R P3H3 PTGS2 APOBEC3A LRRC4 TSPAN15 MPZL3 ZBTB32 VWCE PHACTR2 CCR1 FOXP3 KREMEN1 OXNAD1 RAB15 IL33R CDK1 MYZAP IL23A CALHM5 AHSP CHAC1 TRIM36 SCN8A MYO10 MME GOLM1 AXIN2 IGLL5 RNF157 SLC4A10 TICAM2 MPP1 RAB23 ANK3 DUSP4 CRACD CX3CR1 PSD3 MMP24 TRAPPC3L CFAP97D2 CCDC81 ITM2C ZNF888 DUSP16 BIVM-ERCC5 TRAT1 CASP5 SPATS2L VIT HBA1 IRS1 H3-5 CELSR1 COL4A4 COL4A2 SLC6A8 MPL ANKRD24 MMP9 DUSP2 MYL9 TTC7B SIK1 WNT11 CTNNAL1 MRPL23 CAMK4 LAMC1 CR1 PLOD1 HLA-DOA GAS1 KIF5C AIM2 LGALS3BP SMAD6 NLRP6 ADM5 CCDC9B LOC102724428 HSPA2 ESR1 IGF2BP3 NDC80 DENND2B FCRL5 PCDHGA11 ALPK1 LRRC8B FHL2 IFNG AQP9 AURKB HMCN1 ST20-MTHFS YES1 ICOSLG EIF1AY IFITM3 GYPC COL5A1 GREM2 SDC3 CEP112 SLC8A3 STBD1 EPPK1 TK1 AP1M2 GLIS2 ATF7IP2 MBOAT2 BCL6 PPP1R14A LRIG1 B3GNT8 NUAK1 CABP7 POLQ SUSD3 ANKRD22 BEX3 CD28 GMPR GASK1B DDX3Y XK SC5D DTX1 DUSP19 ELOVL7 MANSC1 GPA33 AREG MFSD2B KIFC1 LRG1 GPR15 PCDH9 CXCL3 RBM38 SPEG MAP3K8 AGMAT SRC H1-5 PMAIP1 ZC3HAV1L PELI1 CABLES1 TNFSF11 TMEM144 H3C1 KCNJ2 CHCHD10 MEGF6 PRR29 TNFRSF10C ANXA3 ZMYND15 AR PARM1 HHAT RUNX2 H2AJ ADAM12 DAB2IP IKZF2 H1-0 H2BC8 ABCG1 ADAT3 CXCL16 MRAS NT5E FCRL1 FOXM1 H3C11 CHRNB1 ADAMTS1 H2BC17 TNFSF4 CHRNA7 TPD52L1 PCYT1B LHFPL2 ALS2CL EPHA2 DNAH10 VEGFC SAMD4A MATN2 PDGFC TUBB1 HLA-DOB LILRA4 C16orf46 H2AC15 ASAH2B LPL HSPG2 BMP2 TNS4 EREG EXO1 SAT1 CXCL10 OSM INKA2 PARVA BEX5 TANC1 IL12RB2 HBB SOX6 PTPN13 H3C15 LRRC70 TRPC3 P2RY1 BCL7A DOCK1 SLAMF1 SCO2 HBA2 CTSL CD8B2 PCSK6 KLHL14 METTL1 GPRASP1 GP9 OAS3 PDCD1 NR4A2 MTHFD1L SLC1A7 FAM177A1 LOC102723996 H2BC11 TENM1 TMEM170B H2AC11 ANK1 CDKN1A PELI2 ASTL PDE3A EPAS1 LYL1 IL3RA YBX3 NRGN VWF MAD2L1 RUBCNL MKRN3 IGSF9B SLFN14 CCNH HSPA1A ESAM WDR74 H2BC12L PPM1J ELOVL4 ADRA2A GREB1 MND1 GNG11 GAL3ST2 CCR7 SNN FAXDC2 CALHM6 ITGA2B SV2A CREM GPR183 ISL2 ZWINT TP63 CDC42BPA CCDC175 POU2AF1 SIRT4 GATA2 P2RX1 MAP1A MFAP3L PLEKHA7 INKA1 ZNF165 MYBL2 H4C1 TNFRSF25 TM4SF19 H3C8 TNFRSF21 ZBED4 JDP2 IL15 TGFB1I1 ALPK2 BUB1B PRSS33 EPHA1 NET1 GZMK FMNL2 NFIX PTGIR CENPW CD55 H2BC3 EGLN3 PCDHGA9 ARHGAP23 CXCR6 TSPAN18 H1-3 EFNA3 NUSAP1 HNRNPH2 WASF1 DUSP14 TNNT3 ZBED8 EPHB1 H4C16 CHI3L1 ABTB3 SSTR3 SCN5A EPS8 GFI1B RAB20 ITGB5 RRAGD FHAD1 PIMREG PDE9A AQP11 C8G SLC6A4 CDK14 RETREG1 OXTR ITGB3 PRKG1 SPARC MUC1 H2BC9 PPBP RUMY2 E2F1 ABLIM3 KIF3C DES CCNA2 EIF4EBP3 MOCS1 CD19 RGS1 USP6NL TAS2R31 SUCNR1 C2CD4D PLVAP EGR3 KIAA1671 CEP78 SLC34A1 IGFBP3 MCAM SH2D1B HSPA1B ADGRG3 CHST8 SPIB RNF212 SATB2 DYNLT1 NR4A3 FSBP DDIT4 SOCS1 SLC14A2 PAWR LAMB3 STAT1 CCR6 PCDHGB3 DLL1 GPR150 TXNDC5 LZTS3 NPDC1 H4C15 SIGLEC1 A2M SH3RF1 SDC2 TMEM107 SOX7 PCDHGA6 RGS6 BIK ZNF607 SLC2A10 ROBO1 OSBP2 MARCHF3 H3C14 IFNGR1 CENPA PCLAF PPT2 SIX5 ENC1 PCDH1 SCML1 LAP3 TRIM58 OBSCN FAM43A CCSER1 ZDHHC12 PLEKHG5 TCN2 HCAR2 IFI6 PKMYT1 KCND3 MGLL NT5M APBA2 PKIG RALGPS2 FAM110B DOCK4 EPB41L3 DKK3 CDC45 CYP4F3 FCER2 TLR2 GP5 ECHDC3 MYC PDE4B PTCRA HBM E2F2 TNK1 HOXC4 FUOM SENP8 CD27 DEGS2 CASTOR2 CTAGE6 CNKSR2 CDH23 TYMS TAL1 EGFL7 CDH2 THBD CCDC184 RASSF8 FCGR1A REEP2 HASPIN CCNB2 NCF1 MPIG6B SUSD4 ILDR2 NCAPG B3GNT7 ADAMTS6 DERL3 IFI27 TNFAIP3 MMD TINCR MAL RHPN1 ADAMTS17 LIF JCHAIN DNASE1L2 COLGALT2 TMSB15C APOLD1 H3C7 ARRDC5 NAPSA H2AC16 CALD1 CHADL CCR4 KLRC2 GP1BB UGGT2 LSR EPSTI1 MSR1 LRFN2 PRRT2 HJURP ID3 RPS4Y1 SELP SORCS2 SEC14L5 PNOC HPDL VSTM2B OSBPL10 MELK AVPI1 ADAMTS5 SPDYA SCART1 HGD CD8A P2RY14 CREB5 CDH1 ZSWIM3 RPS26 CRABP2 SERPING1 LGALSL KIR3DL2 FFAR2 TCEAL9 SLC8A1 C1orf116 PROSER2 LPAR3 MYADM SPTB DNAJC28 CCR5 TMEM51 DPP4 OTUD7A IFI44 BANK1 MYO3B COL24A1 TSSK3 H2BC15 ME1 GATA1 SMIM5 SLC2A5 KCNMB4 MCTP1 LCN2 MXD3 RCAN3 B3GAT1 TFPI RGS18 C4orf50 FOXC1 PCDHGA10 ALAS2 COBLL1 MPO ZNF492 DTL ADM SMIM1 VIL1 GP1BA PDZK1IP1 SCD STARD13 SPON1 FLVCR2 GNA15 GOLPH3L MAFF KRT5 DACH1 ENOSF1 AFF3 SH2B2 CEP170B DEPP1 DIAPH3 FRMPD3 CDC20 CXXC4 PTPRG CMTM2 LAPTM4B LRIF1 C1orf198 CMPK2 SEC14L2 SORT1 DMTN MED12L ASPM CLU DDO GUCY1A1 MITF FHIP1A AQP3 ORC1 TENT5C BLNK

Column: Table2.xlsx-ATB_HC-gene_name
Genes (1065): CDC45 ACSL6 CTTN KIAA1671 MT-ATP6 EMP1 PXDC1 DUSP19 B3GNT7 RASD1 GPR146 TRIM10 NFIX H2AC16 COBLL1 SMIM5 MMRN1 TRIP13 NRGN ABCG1 ESR1 SDC2 NLRP6 OSM IL23R DTL PNOC LSR MELK YBX3 RNF144B H2BC13 JAM3 H3C7 MFAP3L ZDBF2 TNFRSF10C H1-1 KLF6 LYL1 APOBEC3A AGMAT GADD45G PCDHGB6 MINDY4 MGAT3 MMP24 DEFA3 H3C1 MAFB ABCA1 HSPA2 MS4A4A FAM43A RNF157 MAP1B INF2 KRT18 ABCC3 LARGE1 HPDL SPARC GP6 ALAS2 RASGRF2 DMTN TRIM36 IL17RE EGF STON1 CKAP2L THBD NELL2 TMEM163 ACE TSPAN15 GNG7 CREM RALGPS2 CDK14 F2RL3 TIGIT ILDR2 FSBP GMPR SH3BGRL2 NDC80 SOX6 CR1 KCND3 INKA1 MEGF6 CLEC4C MAD2L1 CEP112 CD27 OBSCN ENOSF1 HBA2 CXCL3 ASAP2 SLC2A5 TICAM2 EFNA3 GPR68 DHRS9 PKIB CHRNB1 PALLD ZNF492 ESPN IL27 PBX1 SLPI MUC1 SLC1A7 ST20-MTHFS RAB20 H2AC4 CD8B2 FPR2 AK4 CDKN1A SKA3 H2AC11 GP9 SV2A NINL ADAMTS6 PIK3R1 AQP9 SIK1 SETSIP VIL1 ZC3HAV1L H4C6 TRPC3 CHST8 ASTL TCEAL9 BLK DAB2IP MYZAP LAMP3 GZMK SLAMF1 LRIG1 ARHGAP23 TFPI FAM241B WHRN DUSP2 DKK3 CEP295NL LZTS3 SLC22A23 MAP3K8 BEX3 PDE5A FOXD1 ENKUR BCAT1 OAS3 LGALS2 KIFC1 BFSP1 MPZL3 P2RY12 NPDC1 GPRASP1 PHLDA3 AIM2 JCHAIN FHL2 EGFL7 CABLES1 H2AC12 GPR150 CLU PSD3 CTLA4 OLFML2B SIGLEC1 BLNK KCNJ15 CYP4F3 DNASE1L2 KLHL4 TLR2 CCNA2 HNRNPH2 REM2 PDZK1IP1 METTL1 EPB41L4A ZNF165 CCSER1 SH3RF2 POP1 KRT5 LTB ASAH2B APOL4 MPO FOXC1 GCOM1 MPP2 SH3RF1 LRRC8B SLC9A7 FCER2 ALPK2 HHAT NECTIN1 PCLAF SCART1 RGS6 COL5A1 GREM2 MMP25 SLC25A37 SH2D1B RMI2 SPATS2L PMEPA1 FHIP1A CFAP97D2 GPA33 SLC2A10 RGS18 GAS1 PF4V1 NUAK1 PTCRA MYC ECHDC3 CNIH3 C9orf72 SYTL4 COL6A1 TUBA8 BUB1B BEX2 RAB39A AQP11 CLCN4 SPDL1 CTDSPL SIX5 ZNF185 IFI6 RHPN1 BCL2A1 FRMPD3 TSPAN13 H2AC14 PTGIR KCNJ2 MATN2 GPER1 GNAL NR3C2 TNNT3 DDX3Y CNKSR1 RPS26 CALHM5 ASPM TMEM119 RTP5 FAM81A CCDC9B STAT1 PDE4B EGLN3 FAM124B C8G CCDC175 COL4A4 DTX1 MRPL23 CSF2RB CCDC89 MYLK HPGD SERPINB2 LPAR3 CLEC7A VEGFC SH2B2 H3C8 NBL1 MTCL1 CRABP2 RIPOR3 CAVIN1 CENPA UGGT2 DNAH10 FMNL2 BIK SMIM1 ROR2 MYBL2 RUBCNL SECTM1 RUMY2 NECTIN2 PLK1 MAST1 CACNA1I SEC14L5 AFF3 GHSR TREML1 AQP3 H4C1 NCAPG IGF2BP3 TDRP SPI1 SEC14L2 AARD TNFRSF25 ARG2 H2BC3 TRAT1 BMAL2 MXD3 ATF7IP2 MPP1 AR PFKFB3 H2BC15 PF4 RASSF8 SSTR3 SOD2 YES1 HEY2 BCL7A CDH1 XIRP2 ZNF473 REEP2 VSTM2B CCNH LAP3 MPIG6B GATA1 CCR7 CDH2 PPBP MYL9 KIF5C IL5RA VWCE RNF212 KIR3DL2 H2AC13 SLC14A2 H2AC15 H4C13 FABP5 TAL1 LAMB3 LHFPL2 TMEM121 AVPR1A TGFB1I1 SNTA1 LPCAT2 LRRN1 EPHA2 IL33R SCO2 TSSK3 GPR183 SAMD12 DUSP16 H3C10 NET1 PTP4A3 ELL2 DES ZFP36L2 HES4 BNC2 CASTOR2 A2M CCR1 INKA2 SCN8A SLC8A1 CALHM6 DNM3 MKKS IFITM3 KLHL14 MAP1A SMAD6 MITF KIF18B ALPK1 H3C15 PARS2 NAMPT SNED1 KIF2C HAPLN3 APOLD1 TMEM238 H3C2 BIVM-ERCC5 OCA2 CD55 FHAD1 NT5E PRKG1 DLL1 E2F7 NHLRC4 TGM2 IRF6 GOLM1 ENPP7 PROSER2 DERL3 MYL4 SCN5A BAMBI FAM167A CEP170B MSRB3 MKRN3 FOXM1 FAM177A1 SIGLEC6 C2CD4D TP63 NR4A2 H3C3 FKBP4 TAS2R31 STBD1 CABP4 SLCO4C1 HMCN1 PLXNB3 BMP6 MGLL MB21D2 FCGR1A AREG CMKLR1 COL24A1 EDA TENM1 ALOX12 LRIF1 GAL3ST2 TMEM144 EREG GNA15 MANSC1 ARRDC5 CREB5 MPL MCC CDCA5 FAM110B TK1 PPAN-P2RY11 CD19 SMOX TNFSF9 PER1 RGL1 TNS4 SH3TC2 WDR74 GNG11 IFNG ANO9 MAL HID1 POLQ C1QB CA2 TNS1 CXCL10 ZWINT GCHFR TYMS AEN DEGS2 CD248 CMPK2 MOCS1 AQP10 PTK2 ZBTB46 PLS3 LILRA4 H3C12 BIRC5 BACE2 BMP2 PCDHGA6 FOSL1 OSBP2 MYO10 LY6G6F MBOAT2 PARD3 EIF1AY SCAMP5 SELP SLC6A8 SAMD14 GOLGA8O PTGS2 TMEM158 MLF1 TINCR SLC45A3 AKAP19 C16orf46 GP1BA PLVAP TM4SF19 NBEA NRARP IFNGR1 ID3 SPRED3 ANKRD22 IGFBP3 EFNA5 ANK1 H3C11 GASK1B PRRT2 CDK1 PTPRS CYBRD1 RTKN2 HLA-DOB SENP8 TTC7B CLEC12B H2BC14 CXCL16 NAP1L5 ZBED8 KIF3C AIF1 HGD RRAGD FPR1 PRSS33 DBF4 SYNGR3 OSBPL10 HASPIN WNT11 CPNE5 ANXA3 TRIM58 ELOVL7 CCDC184 DIAPH3 SOCS1 H4C14 ZMYND10 TNFSF8 JDP2 ISL2 ORC1 CACNA2D3 CCNE1 PLOD2 TTK NEURL2 CD79A ALKAL2 TNFRSF13B RAB23 H2BC17 P2RX1 DDO UBE2C CCRL2 ITGB3 LAMC1 TNK1 FHL1 CD28 HSPA1B ZNF704 LRFN2 FAM110C GREB1 MPPED2 OR2W3 H4C16 PRR29 CAVIN2 ALCAM BEX5 UTY HMGB3 ADM5 FCRL6 MSR1 EPHB3 PCDHGA11 SAT1 PPM1J GUCY1A1 H4C9 FAXDC2 ZDHHC12 E2F2 C4orf50 BCL6 FUOM IL15 CDH23 HSPA1A SPRY1 TNFRSF13C APBA2 POU2AF1 FCRL5 GAS6 CLDN5 BUB1 ARMCX1 OTUD7A SLCO4A1 CENPM PCDHGB5 TMEM170B TAS2R30 ZMYND15 WARS1 PYCR1 B3GAT1 ZNF607 DNAJC28 LHFPL6 CCR4 RUFY4 ALS2CL JUN NR4A3 PNMT SUCNR1 EPS8 SCD PIMREG SLC4A1 PCDHGB3 SPC24 FNBP1L PRKAR2B MTSS2 PROS1 ITGB5 ME1 SCN9A ROBO1 CHRM4 ADAMTS5 CUZD1 ANLN RCAN3 CXCR4 PCDHGA9 CCNB2 CENPW SPEG PCDH9 ITGA2 PDGFC STK38 C1orf198 ACVR1C HBM DPP4 SAMSN1 LPL SORCS2 LRRC4 CNKSR2 CD8A AXIN2 H2BC12L CXXC4 GOLPH3L MXD1 SPX UQCRHL IL23A MCAM PDK4 USP6NL SOX7 MED12L DIPK1B MYO3B RORC MYO6 H1-5 AFF2 PRSS35 TOP2A TUBB1 CDKN3 SPDYA VEPH1 SIPA1L2 PLD6 GRB10 CXCL2 H1-2 MME PDGFA PTPRG PPP1R14A USP28 CASP5 IL3RA NT5M PTGFRN BEND5 GP1BB PIM3 MND1 DUSP4 TENT5C IGLL5 CMTM8 CELSR1 FLVCR2 CTSL HBB MYOF B3GALT2 GBP1 ALPL ABLIM3 IL12RB2 SLC34A1 SPTB PELI2 EXO1 SC5D H3-5 P2RX5 ZBED4 CCDC81 OXNAD1 VIT DAPK2 PDE3A PAX5 RUNX2 LTK WDR86 DENND2B E2F1 CMTM5 TNFRSF21 HBD PHACTR2 MPV17L NCK2 DNPH1 PCYT1B ZSWIM3 PKMYT1 FLT4 MRPS6 MMD IFI27 F13A1 CAMK4 AURKB LEPROTL1 HLA-DOA GUCY1B1 H3C14 HOXC4 SHCBP1 TCEA3 C1orf116 ADM ARHGEF28 IL4I1 PKIG DENND5B PMAIP1 DACH1 PINLYP CRACD GATA2 ANKRD24 SORT1 IL7R TCN2 SCML1 TRAPPC3L NCS1 RIMS3 PDCD1 DGKH CHCHD10 DDIT4 PPT2 DOCK4 SAMD4A KCNA2 AHSP CDC20 RGS1 CEBPB TNFSF4 TNFRSF17 TSPAN18 LAPTM4B KLRC2 CCR5 FRMD3 EPHA1 ICAM5 H1-3 PCSK6 GFI1B FBXL16 H2BC11 CABP7 SLC4A10 H2AJ CXCR6 EPB41L3 ESAM LGMN MRAS SOCS3 SUSD4 PKHD1L1 TANC1 ARHGAP6 NUSAP1 PLOD1 VWF ADAT3 PCDHGA12 GP5 TSPAN9 CTNNAL1 TNFSF11 SHROOM4 STON2 TMEM107 FSTL1 IFI44 DMC1 TAMALIN DEPP1 PTGS1 KCNK5 GAS2L1 GPR15 P2RY1 ISG15 PCDHGA10 SNN ZNF331 WASF1 GNB4 RETREG1 H2AC17 P2RY14 STARD8 SDC3 TGFBR3L IKZF2 RELL1 EIF4EBP3 FFAR2 AKAP5 FOXP3 H2BC9 CHRNA7 MARCO TMSB15B AUNIP RBM38 DYNLT1 XK SPOCD1 PCDH1 ADD2 SIGLEC11 MZB1 HCAR2 IRS2 SCN1B NCF1 SATB2 SIRPG SLC6A4 DUSP14 HJURP CHI3L1 H3-7 LGALSL LCN2 AVPI1 ITGA2B LTBP1 PELI1 NEXN B3GNT8 HOXC5 GFPT2 BEND4 ZNF888 ZNF177 ELOVL4 SEPTIN5 SLC7A5 ANK3 SLC8A3 MCTP1 PDZD2 CALD1 H3C13 CHRFAM7A PHOSPHO1 SPON1 LRG1 CD40LG SERPING1 TPX2 KREMEN1 CTAGE6 VSIG1 COLGALT2 TPD52L1 IGFBP4 ITM2C SNCA RPS4Y1 HSPG2 IGSF9B RAB15 PDE4D GYPC TYMP KCNMB4 STARD13 CIMAP1B KIF14 OXTR PEAR1 DUSP3 HBA1 CHAC1 PARVA CCR6 GPR153 SPIB ENC1 SRC BATF2 DOCK1 MYADM FCRL1 COL4A2 PARM1 WNT3 PLA2G4C ADGRG3 MMP9 ADAM12 EPPK1 LIF BANK1 P3H3 TMEM51 CLEC1B IL2RA MFSD2B PLK2 C2 PLEKHG5 ADAMTS1 CARMIL1 SLFN14 AP1M2 C1QA TEN1 PLEKHA7 H1-0 ZBTB32 SIRT4 NAPSA LAMA5 GLIS2 CX3CR1 DLGAP5 PTPN13 IFI44L NAT14 EGR3 EPAS1 CMTM2 MTURN GPR35 CEP78 DNM1 TAF4B DSC2 TYRO3 TNFAIP3 NT5DC2 SDK2 ADAMTS17 TXNDC5 H3C6 PKIA SMIM10L2A TRPM4 ANKRD9 TMEM40 CDC42BPA LGALS3BP ABTB3 PDE9A MTHFD1L ICOSLG PAWR ACRBP CEACAM1 LRRC70 AQP1 RHOBTB1 MAFF MAP3K7CL HSPH1 EPHB1 IRS1 EPSTI1 CDCA2 APOBEC3B CHADL ADRA2A H4C15 SUSD3 IRF4 ERMN

Column: Table2.xlsx-ATB_LTBI-gene_id
Genes (814): SLC15A2 TLR2 SDC3 MTHFD1L TMEM121B UPK3A OLFM2 ARHGAP8 GNAO1 AURKB ROR2 NPTX1 FAM114A1 MMACHC IGFBP4 ARHGEF39 KIR3DL2 P2RX7 PDGFB FRMD6 AMPD3 TUBB2B ST3GAL6 HK3 CDT1 IL5RA NAV1 AUTS2 GPNMB CDKN2B STAT1 GLB1L2 RUNDC3B REM2 NOL3 ADAM19 CKS2 TOP2A TLR4 UBE2T TNNT1 PARS2 CDC25A CDCA7 BNC2 LRFN2 ANO5 ADM PPP1R14A DCANP1 TRIP13 SOCS3 RHPN1 RPP40 SNPH CEACAM1 MGAT3 NABP1 HPDL ATP2A1 EPS8 GASK1B ALCAM IFIT1 HELLS SPIRE2 PLA2G4A H3C15 PIMREG SAPCD2 TCERG1L ZNF366 SKOR1 TK1 COBLL1 TCEA3 LILRA1 KLHL14 PTGDS SLCO4A1 ZDBF2 EFNA1 DISC1 HRH2 ZNF594 MARCO EPHB1 PCDH1 SCN8A ALPK2 ZNF239 ELF3 ERMN GRB10 GLI3 NLN CELSR1 TMEM169 TENM1 ZNF595 TYRO3 CRTAM BTLA TRAT1 KMO RASD1 MOCS1 SIGLEC1 OLFML2B SLC6A12 SMCO4 GPR153 HAMP CSTF2 NPDC1 ACSL6 BLK KIR2DL3 H1-5 CKAP2L HJURP PCDHGA9 FAM81A IFI27 RETREG1 KREMEN1 NT5DC2 GPR34 ZNF132 KIR2DL1 STEAP4 MELK SYTL3 LCNL1 TDRD9 MYOF TMEM119 KIF3C DDO DERL3 NETO2 CLEC4D KIF23 DKK3 FLVCR2 SORCS2 SLC4A10 P2RY14 H2AC14 SCML1 RAD51 SERPING1 KCNJ2 CTTNBP2NL UPB1 EPHA1 POGLUT2 SQLE SIRPG ZNF429 CD180 CLEC12B CDC6 H3C14 GPR15 TCL1A NUDT11 KIF4A GSC SLC22A16 FAM241B CCL3L3 NINL RBFOX3 DPP4 PMP22 GSTA4 KCNA2 SPRY1 TNFSF14 TIAM1 ZNF492 DTX1 ZNF485 SH2D1A SCART1 ANLN H2AC13 PCDHGA5 TYMP ABCA1 LARGE1 HGF SH2B2 FOXP3 PLEKHA4 H4C15 RORC CD200R1 CD1E ZNF487 LRRK2 UHRF1 S1PR3 PCDHGA6 PRSS35 FOXM1 CFAP97D2 POU2AF1 CR1 DRC5 MARCHF1 ZNF610 LRRK1 SETD7 TIMM8B CENPW CLEC4C CDCA5 DSC2 E2F7 GIMAP8 ADAM12 LTB BMERB1 SCD TLCD2 JCHAIN CLSPN DGKH PAICS SECTM1 TFEC IGSF9B ITM2C STAB1 FSBP SPIN3 DLL1 OBSCN ARL11 P2RY13 SPRY2 PLK1 CXCR6 WDR74 TTC9 IGSF6 USP6NL NCAPG PDE9A TNFRSF10A RTKN2 ZNF681 AIM2 RNASEL ECHDC3 MCM10 NEURL1 TLR7 CRYBG1 RUFY4 PTPN6 RUNX3 CCNA2 TMEM171 IFI6 HDAC9 PLPP2 FLT4 PTGS2 TMEM144 FZD1 CAMP REEP2 DHRS9 DLGAP5 KIR2DL4 ZNF471 ME1 HOOK1 GPER1 PRSS23 TXNDC5 TMEM121 SPC25 IFTAP MYC MS4A4A MCC MX1 C1QB FOXD1 CADM1 FCRL5 LAYN PMAIP1 GAB4 GBGT1 ADGRD1 SCAMP5 CLCN5 DKK2 KCNJ15 CDKN3 ETV7 VSIG1 CCDC121 GPR82 MSRB2 LTBP2 MPPED2 CMTM4 WNT3 MMP9 TMCC3 SAMD4A CHSY3 APOBEC3B CASP5 LINGO2 C1orf116 STAP1 TMBIM6 MRAS TFDP2 CEP19 WDR86 AQP3 OLFML2A PCDHGA10 CXCL10 CDC45 DAB2IP H2AC16 SPON1 LAMC1 LGR6 P3H3 RSPH4A BAIAP3 SYNGR3 C9orf153 OAS3 PDE7B MYO1E PCDHGA4 TLCD4-RWDD3 NCF1 CEP170B SIGLEC6 B3GNT7 ALS2CL DIAPH3 SEC61A2 TANC1 SGCD KIF14 PLOD1 KIF15 OCRL PARD6G SLITRK4 TNNC2 ZNF229 CYBB NELL2 TPPP HHAT SPDEF NUAK1 CD22 RCAN3 LAMP3 RAB39A PTGFRN AIF1 HASPIN KIF18B BUB1B KIF24 IFI44 NID1 RRAGD CHRM4 KIF2C CFAP70 KIF5C TPPP3 VWF GIMAP1 TMPRSS6 PCDHGB2 PLA2G4C IL23A DUSP16 LARGE2 GAS1 IFIT3 FTCDNL1 BCAT1 SLC8A1 LHFPL2 FBXO32 FGFBP1 TOX MSC USP18 SOWAHD CACNA1I TSPAN15 CDH23 CDCA2 ZNF703 CERCAM TMEM163 TMEM132C PLEKHA7 CDC20 TNFRSF17 EDA CPED1 CREB5 GAS2L3 CSF1 CRACDL MYOM2 DUSP6 IL4I1 DTL DNAAF1 LRRC73 SH3RF1 IGLL5 NBEA C1QA H3C8 SLC45A1 MCAM RCVRN CCNE1 A2M ENC1 PDIA5 PCLAF SUSD4 TASL RASGRF2 PHLDA3 KIR3DL1 MDK KCNMB4 COLGALT2 OAS1 CCR6 ARHGEF28 ZWINT C2 PAWR NME8 IL2RA CCR5 NPR2 FHIP1A H4C4 CCDC81 F2R TRIM69 UGGT2 PRSS57 DEPP1 ABTB2 PCDHGB5 TNFRSF25 PCDHGB3 POLQ SLC1A5 FAT4 B3GALT2 AGMAT BRSK1 GOLM1 PARVA BLNK CHRNE SLC14A2 SATB2 HMMR CEP55 THNSL1 MZB1 GALNT8 NUF2 IL33R CTRC CAMK4 SPC24 IFI44L MAMLD1 IGFBP3 TYMS RAB3A GNB4 MYH10 FCER2 TEDC2 GCNT2 TPBG GPR183 CALHM6 FSCN1 IL17C NT5E CAMK2N2 ISG15 KRCC1 TNFRSF13B CD19 C1QC SH2D1B KIF11 S100A8 GNAI1 ALPK1 TMEM51 CARMIL1 DOCK1 GZMB NUDT6 NOC3L RAPH1 LRRIQ3 RAB15 PTPRO ASGR2 NANP H2AC4 FABP5 CCR2 DMXL2 F2RL1 ZMAT1 TPX2 SMIM10 TPBGL LIF LILRA4 TSPAN13 AKAP5 MXRA7 TRPM4 APCDD1 VSTM2B TNS3 ATP9A EFNB2 LMO2 CISH MATN2 CASTOR2 TTK RUMY2 NTRK1 C2CD4D PTP4A3 NUMBL TLR10 RUNX2 COL24A1 TRARG1 CCNB2 DNAH10 P2RX5 RSAD2 HES4 BACE2 PKMYT1 DCPH1 UPK3BL1 BMAL2 SFN MYB LY96 UBE2C NCS1 MAST1 PDCD1 TRMT1L ESCO2 ESPN HSPG2 FAM171A1 LILRB4 SLC27A2 TBC1D8 CARD6 HEY2 HAPLN3 RAD54L ROBO1 ADD2 MYO10 ZDHHC11B IL23R TM4SF19 TNFSF8 AUNIP BATF2 MND1 METTL1 CEBPD MYO3B CNKSR1 PYCR1 ZSWIM3 CENPM PCDHGB6 MEGF6 EGR1 TP63 AVPI1 ACVR1C EXO1 CD3D CNKSR2 SLAMF8 TRIM6 ABCG1 HTRA4 GPR171 MPO ZC2HC1A MAFB PPM1J SPRED1 CDH2 TROAP GTSE1 H4C16 IL7R MAP6D1 CENPA PLEKHD1 HSPA2 PNOC CCR1 GINS2 ADAP2 CLEC12A CLIC5 CTSL SMPDL3A FURIN CIMAP1B CCR7 DNMT3B RRM2 FGD4 HID1 KDSR KIFC1 PRDM5 HSD3B7 P2RY6 MYBL2 RGL1 SCUBE3 TRIB1 LPCAT2 TRPC3 ARHGAP23 CXXC4 DUSP14 SORT1 CMTM8 TGFBR3 RNF157 ZNF668 NRP2 HOXC5 BIRC5 SKA3 ANO9 ERRFI1 SPTSSB B4GALNT3 SMPDL3B FAM169A PODN DACH1 PIERCE1 B3GNT8 EPB41L4A TICAM2 ESPL1 LTK OCA2 FOS SGO1 BSN CD28 GPX3 SLC1A7 GNAL BUB1 BIK NEK2 JAML PEG10 E2F2 FGFBP2 NECTIN1 WNK4 ASTL EFNA5 TNFSF10 PPAN-P2RY11 GZMK SLC2A5 ASPM TNS4 CEP112 SIGLEC11 CDCA3 IL3RA ESR1 DENND2B DHFR2 FPR2 TICRR CDC25C DAB1 ARMCX3 AK4 RMI1 B3GALNT1 DNPH1 DAPK2 NRXN2 ZNF382 ANKRD22 RMI2 DEFA3 NDUFAF1 GBP1 TPD52L1 SLC31A2 HLX IRF6 APOBEC3A UBASH3A CD300C ACKR3 CIP2A WASF1 C1orf21 CYFIP1 TIPE2 FAM111B SPA17 CD27 FMNL2 TKTL1 TPM4 IL17RE NLRC4 CENPF SKA1 CEACAM8 MSR1 DENND5B EGR2 SCN9A SLAMF1 NUSAP1 THRB RELT TPM2 LGALS3BP THBD CCRL2 COL5A1 ZBTB46 CNR2 CD36 COL4A2 HP RDH10 HOXC4 MBOAT1 CD40LG SHCBP1 ACE SIPA1L2 MAL ZNF2 FHAD1 CDK1 MNDA PTPN13 ANKRD53 FGD6 CRABP2 DEFA1 KCNK5 FCGR1A INPP4B GPA33 SOCS1 PRUNE2 GAS6 APOL4 TAS2R31 E2F1

Column: Table2.xlsx-ATB_LTBI-gene_name
Genes (818): S100A8 SCUBE3 EFNB2 DENND5B TRIP13 KREMEN1 FHAD1 CCR7 MAP6D1 DNAAF1 ZWINT TNNT1 HRH2 CD40LG PCLAF ADAP2 LRRC73 SH2D1A ARMCX3 TMEM163 FABP5 SIRPG A2M MMP9 CD300C TAS2R31 SCN8A ZNF595 GPR153 TNFRSF17 DHFR2 BLNK DCANP1 STEAP4 USP18 ZNF703 PTPN13 GPA33 MYO3B P2RY14 MXRA7 CIMAP1B CENPM MDK RUNX2 TRIM69 NEURL1 CALHM6 KCNMB4 SLC2A5 PLK1 GIMAP1 KIF23 NRP2 ZNF492 HOXC5 ZDBF2 POU2AF1 POGLUT2 CDC25A CD180 IGFBP3 MSR1 REEP2 SQLE HOMEZ EFNA1 FAM111B SGCD ANO9 HSPA2 FGD6 NDUFAF1 IFI44 H4C16 LARGE1 OLFML2B TNFRSF25 ACSL6 WASF1 KIFC1 TIAM1 PRSS57 ZNF610 LTBP2 GPER1 PPM1J DAB1 UPB1 CDK1 GNAO1 KCNJ2 ACKR3 FLT4 KCNJ15 GZMK CXXC4 AVPI1 DUSP14 LILRA4 SLAMF8 DTL CARMIL1 DNMT3B BRSK1 PCDHGA10 H4C4 APOBEC3B PTPN6 CARD6 STAT1 GNAL SH3RF1 KIF2C FGD4 HES4 IFIT3 SLC1A7 AK4 TMEM119 KLHL14 DAPK2 TCEA3 FCRL5 LARGE2 ZNF594 ESPN SPA17 RCVRN OAS1 CDKN3 WNT3 DLL1 P2RY13 IGSF6 FOS HK3 PLOD1 ZNF429 ABTB2 KIR2DL3 E2F7 HOXC4 SIPA1L2 SMCO4 BMERB1 B4GALNT3 SH2B2 EGR2 ST3GAL6 EFNA5 HSPG2 RNF157 KIF4A CDCA5 CEP170B RAB39A FAM81A TMEM121B MYB RRAGD P2RX5 TLCD2 TSPAN13 CNR2 ARHGEF28 ZBTB46 PPAN-P2RY11 SPTSSB TPM4 LRFN2 SPRED1 RDH10 ISG15 NEK2 MAMLD1 ACVR1C CHRM4 RCAN3 COL5A1 CLIC5 ETV7 JCHAIN NCF1 ALPK1 C1orf116 FSCN1 GSTA4 FAM114A1 ZMAT1 UHRF1 GRB10 KMO PAWR MYBL2 ANO5 CDH2 CTSL MYC TRARG1 GASK1B GPNMB CTTNBP2NL IL7R CDCA3 ACE DKK3 TYMP TPM2 MPO RELT SYTL3 LAYN LY96 SMPDL3B SH2D1B FOXP3 TNFSF14 CEACAM1 TICAM2 ADAM12 CD19 H3C15 SOCS3 FRMD6 TSPAN15 TNS3 NOL3 CMTM8 CISH LIF H3C2 CKS2 MAFB ZNF471 ZC2HC1A LAMC1 NANP IFTAP CCR5 HSD3B7 SORCS2 NUMBL BCAT1 LMO2 NLN CR1 UBASH3A CIP2A PCDHGA9 TP63 ABCA1 FAM241B SAPCD2 PCDHGA4 FPR2 SLAMF1 AGMAT RUNDC3B TLR7 CKAP2L DEFA3 PLEKHA7 CCDC81 KIF3C MYH10 B3GALNT1 HOOK1 HAMP ADM ZNF132 SIGLEC11 SCART1 CCR6 ASGR2 RGL1 ZNF239 H4C15 TLCD4-RWDD3 DGKH IL17C LINGO2 BUB1B CXCR6 SKOR1 SFN RASGRF2 HDAC9 WDR86 DNAH10 IL23R ENC1 SCN9A FURIN ASPM LGALS3BP NETO2 MGAT3 NPDC1 TRPM4 AIM2 HEY2 MYO1E NUSAP1 H2AC14 HGF CD28 SEC61A2 OCA2 EPS8 TLR2 PDIA5 TMEM132C TYRO3 ITM2C GBP1 CERCAM RETREG1 SCAMP5 NRXN2 TLR10 PTGDS MYO10 AUTS2 RNASEL CRACDL SLC8A1 LTB RUMY2 IL3RA NTRK1 RAB3A IFI44L P3H3 RAD51 SETD7 CYBB MARCO RTKN2 CAMP DENND2B EGR1 KCNK5 FTCDNL1 DHRS9 ESCO2 MRAS BTLA METTL1 CDKN2B DACH1 DEFA1 GCNT2 SIGLEC1 GZMB H3-7 NPR2 NT5DC2 NINL C1orf21 CHSY3 MAST1 BNC2 ARHGAP23 CEP112 B3GALT2 TRIB1 S1PR3 DNPH1 CDCA7 E2F2 CASTOR2 SLC22A16 CDC25C FLVCR2 TMEM171 EXO1 STAP1 EPB41L4A ARHGEF39 COLGALT2 H2AC16 CEBPD CLCN5 AIF1 ALCAM ECHDC3 SLC45A1 LRRIQ3 P2RY6 ATP2A1 CCNE1 CDC45 NECTIN1 EPHA1 AQP3 TGFBR3 TLR4 DERL3 HID1 THNSL1 SATB2 DKK2 TMPRSS6 CEP19 HASPIN TNFSF10 GLI3 HP IGFBP4 NLRC4 BIK PRSS23 NELL2 GIMAP8 DMXL2 GTSE1 DCPH1 CSF1 B3GNT8 NABP1 CLSPN ZNF485 PDE9A TMEM121 CDC6 B3GNT7 ERMN GINS2 LCNL1 PCDHGA6 KCNA2 TMEM144 SOWAHD CAMK4 IL4I1 HLX PRDM5 RMI1 PRUNE2 THBD SOCS1 RASD1 IFI6 ME1 COL4A2 SCML1 ELF3 KIF24 MAL PLA2G4C ESR1 DISC1 LILRA1 DUSP16 NUDT11 TROAP RAPH1 CASP5 TXNDC5 TDRD9 DOCK1 SMPDL3A SPON1 NME8 TMEM169 GOLM1 IGLL5 SLC4A10 CDH23 IL17RE GPR34 COBLL1 USP6NL MCAM SAMD4A EDA TFDP2 CEACAM8 SLC15A2 SLC14A2 TNFRSF10A HHAT KIF15 SCO2 MYOM2 LGR6 SMIM10 TNS4 NAV1 INPP4B SLITRK4 LTK COL24A1 SPC25 HMMR SYNGR3 EPHB1 CXCL10 IL33R CHRNE DUSP6 AUNIP PLPP2 FCGR1A STAB1 UPK3A CDT1 NUF2 PARVA VSTM2B CENPA RUFY4 CD3D POLQ HAPLN3 PTGFRN SLC31A2 NOC3L GPX3 SPC24 VWF TNNC2 APOL4 CD22 LPCAT2 TCL1A CLEC12B PIMREG PDE7B CLEC12A HTRA4 RMI2 RRM2 TCERG1L TRPC3 MTHFD1L TIPE2 UPK3BL1 CCRL2 OAS3 PCDHGB3 AKAP5 ZNF382 SERPING1 P2RX7 SPIRE2 ABCG1 CRABP2 H3C3 TOP2A MNDA SNPH PHLDA3 AURKB SCD LRRK1 PPP1R14A CMTM4 TPBGL PLEKHA4 ANKRD22 FSBP RUNX3 TPD52L1 HELLS DDO RSAD2 SLC6A12 ZSWIM3 GPR171 RHPN1 IFI27 MPPED2 PCDHGB2 REM2 OCRL TRMT1L PTPRO THRB H2AC13 KIR3DL1 DLGAP5 PDCD1 FGFBP1 CREB5 TNFRSF13B FOXM1 TMBIM6 MATN2 TIMM8B SIGLEC6 FMNL2 ARHGAP8 TENM1 APCDD1 PRSS35 PCDH1 GALNT8 ZNF487 DIAPH3 ZNF668 PKMYT1 ZNF366 SDC3 CFAP70 KIF18B AMPD3 SPDEF RORC KIF11 MX1 TPPP3 KIR2DL4 SECTM1 MCM10 RBFOX3 ROBO1 E2F1 LAMP3 BMAL2 KDSR MMACHC C1QC SUSD4 NCS1 TOX CD200R1 FAM169A C2CD4D PIERCE1 OLFML2A ERRFI1 CLEC4D H2AC4 BATF2 CENPF LILRB4 PAICS FOXD1 MS4A4A TYMS TBC1D8 C1QA UBE2T PMAIP1 ADD2 GAS6 PCDHGB6 ALS2CL PLEKHD1 CENPW BSN GNB4 NUDT6 WDR74 TK1 CFAP97D2 PDGFB IL23A PEG10 GPR183 BAIAP3 TPPP TICRR PCDHGB5 IGSF9B C1QB SLC27A2 TPBG KRCC1 CEP55 FGFBP2 GPR15 C9orf153 CD27 SHCBP1 SKA3 FCER2 FAM171A1 H3C8 C2 HJURP RAB15 CD1E ARL11 DEPP1 TKTL1 TANC1 ZNF229 CYFIP1 CCR2 CSTF2 SORT1 CDCA2 F2RL1 MCC FZD1 CD36 ZDHHC11B IRF6 TM4SF19 DTX1 MYOF CNKSR2 DRC5 SPRY2 CNKSR1 OLFM2 MELK KIF5C TEDC2 NUAK1 JAML TASL NID1 IFIT1 SGO1 WNK4 CELSR1 CCNA2 KIR3DL2 GPR82 ATP9A PODN ANKRD53 MND1 CPED1 TNFSF8 KIR2DL1 CACNA1I PARS2 MEGF6 TFEC CADM1 OBSCN RAD54L ADGRD1 GAS2L3 ESPL1 DAB2IP F2R MOCS1 UBE2C APOBEC3A ROR2 BACE2 BIRC5 GAS1 TUBB2B DSC2 MSRB2 GNAI1 PMP22 GSC VSIG1 PYCR1 ALPK2 NCAPG SPIN3 H3C14 TMCC3 BLK KIF14 FHIP1A FBXO32 PLA2G4A RPP40 NPTX1 TRAT1 GAB4 PTP4A3 LRRK2 IL5RA CTRC GLB1L2 PCDHGA5 MSC MBOAT1 TTK NT5E H1-5 UGGT2 SKA1 ANLN CLEC4C CCR1 ASTL TRIM6 CCNB2 SLC1A5 NBEA CRTAM MZB1 CCDC121 TTC9 SPRY1 CAMK2N2 ADAM19 BUB1 GBGT1 DPP4 IL2RA RSPH4A PTGS2 CCL3L1 TPX2 CDC20 LHFPL2 ZNF681 PNOC HPDL TMEM51 ZNF2 CRYBG1 SLCO4A1 PARD6G FAT4
